Paper: PMC7299047
Source: Rummagene, which extracts columns of genes from supplementary tables. Genes are given as human symbols even where the study used another organism, and not in the table's order.

Column: fvets-07-00245.nxml--Gene
Caption: (CALB), sodium phosphate cotransporter type IIb (NPTIIb), and glyceraldehyde (GAPDH) as a housekeeping gene (**Table 4**)  Primer sequences for quantitative real-time PCR (qPCR)VDRMUC2CALBNPTIIbGAPDH
Genes (5): SLC34A2 CALB1 GAPDH VDR MUC2
